Paper: PMC10570048
Gene lists read by software from the paper's tables and supplementary files (Rummagene). Names were converted to human gene symbols, whatever the organism studied; row order is not kept.

Column: gkad693.nxml--TF
Caption: of those TFS for which methylation information was beneficial for prediction performance in Table **2**  Summary of TFs that profit from considering DNA methylation in the motif models. For each TF, we list the availability of ChIP-seq data sets for the four cell types studied. Columns ‘Methylation’ and ‘Methyl. & Deps.’ indicate a significant and consistent improvement (y: yes, n: no) by including information about methylation in general and/or in combination with modelling intra-motif dependencies, respectively. We also note if a binding motif contains a prominent CpG in its core (CpG) and if methylation sensitivity in the core is larger than outside the core (Core). In the last column, we note references to the literature for TFs that have already been reported to be methylation sensitive, where ‘–’, ‘+’ and ‘s’ indicate negative or positive influence of methylation or general methylation sensitivity according to the referenced publications, respectivelyARID3AARNTATF3ATF7BHLHE40CREMELF1FOXA1FOXA2FOXK2GABPAHNF4AHNF4GJUNDMAXMNTNFATC3NONONR2C2NRF1PKNOX1RAD51SIX5SP1TBL1XR1USF2YY1ZBTB40
Genes (28): CREM, ZBTB40, RAD51, FOXA2, ARID3A, USF2, SP1, MNT, BHLHE40, FOXK2, ATF3, PKNOX1, FOXA1, NR2C2, NFATC3, MAX, ELF1, ATF7, SIX5, TBL1XR1, NONO, YY1, HNF4G, JUND, ARNT, NRF1, GABPA, HNF4A
